Gene lists read by software from the paper's tables and supplementary files (Rummagene). Names were converted to human gene symbols, whatever the organism studied; row order is not kept.

Genes (6): GAPDH SIX1 SCN9A TACR1 POU4F1 LBX1
Column: 41586_2025_8808_MOESM1_ESM.pdf-1-Gene

Paper: PMC12137141
